Paper: PMC11447418
Source: Rummagene, which extracts columns of genes from supplementary tables. Genes are given as human symbols even where the study used another organism, and not in the table's order.

Column: jmir_v26i1e56591_app1.pdf-4-No; jmir_v26i1e56591_app2.pdf-4-No; jmir_v26i1e56591_app3.pdf-2-No
Genes (5): C3 C2 C5 C6 C4A
